Paper: PMC11697870
Source: Rummagene, which extracts columns of genes from supplementary tables. Genes are given as human symbols even where the study used another organism, and not in the table's order.

Column: 13195_2024_1651_MOESM1_ESM.pdf-0-Gene
Genes (8): RORC, ZC3H3, ARRDC4, MC1R, RABEPK, TMEM187, PRRC2A, TNNI2

Column: 13195_2024_1651_MOESM1_ESM.pdf-1-Gene
Genes (8): CLN6, NPIPA5, PPDPF, FBXL17, SMIM11, SIRAL2, CD7, TREML4

Column: 13195_2024_1651_MOESM1_ESM.pdf-2-Gene
Genes (10): TIGD7, EMC6, TCHP, TAF4, CKS2, WBP4, CTSK, TMEM187, FBXL17, MASTL
